Paper: PMC11483919
Gene lists read by software from the paper's tables and supplementary files (Rummagene). Names were converted to human gene symbols, whatever the organism studied; row order is not kept.

Column: JDE-51--s002.xlsx-primer-The_sequences_of_primers
Genes (8): CXCL10 GAPDH IFNK IFNL1 IL6 TNFRSF13B TNFSF13B YWHAZ
